Paper: PMC4351294
Gene lists read by software from the paper's tables and supplementary files (Rummagene). Names were converted to human gene symbols, whatever the organism studied; row order is not kept.

Column: mmc2.xlsx-Supplementary_Table_S1A-Unnamed_5
Caption: reads in tumor and normal samples, respectively was applied to dichotomize the discovered mutations (**Supplementary Table S2A.**)  Supplementary Table S2A.Somatic Mutations Revealed from Exome Sequencing of Five Bilateral Testicular Seminomas. The Horizontal Black Line Dichotomizes Mutations according to the Default Coverage Sufficiency Threshold in the MuTect Algorithm (≥ 14 and ≥ 8 Reads in Tumor and Normal Samples, Respectively). Abbreviations: TC1/TC2, First/Second Tumor of a Bilateral TGCT Pair; RRC, Reference Read Count; ARC, Alternative Read Count; SNV, Single Nucleotide Variant; UTR, Untranslated Region; ncRNA, Non-Coding RNA
Genes (179): ABCC1, ABL2, ACAP1, ALMS1, ANAPC1, ANAPC13, ANK2, ANKRD13A, ANKRD36, ARAF, ARFGEF2, ASH1L, ATAD1, ATG2B, ATP2A2, ATP6V0A2, ATP6V1G1, BABAM2, BIRC6, BLTP3A, BMP1, C14orf132, CACNA1C, CACNA2D4, CBFB, CCDC50, CCT2, CD40LG, CDK5RAP3, CEP152, CFAP251, CFAP61, CFHR2, CHERP, CIITA, CKAP5, COXFA4L3, CPA4, CRIM1, CRISP2, CSPG5, DHPS, DHRS11, DNAAF1, DNAJC16, DPH3, DUOX1, DYNC1H1, ELAPOR1, EMC3, ERCC3, FCGR2A, FLAD1, GLG1, GMEB1, GPN1, GRIN3A, GRM6, HYDIN, INCENP, JMY, KCND2, KCTD3, KIF1B, KY, LEF1, LIME1, LIPA, LZTS2, MANSC4, MAP1LC3C, MAPK10, MARCKSL1, MCCC2, MED10, MICOS13, MINK1, MPPE1, MRM2, MTR, MYO5A, NAV3, NEB, NECTIN3, NETO1, NFYB, NFYC, NKTR, NOL6, NR1D2, NRN1L, NSD2, OR10A4, OTOP2, P2RX1, PABPC1, PAPPA2, PAX4, PBX4, PCDH15, PCDHB9, PDE10A, PDE6A, PDGFRA, PDXDC1, PKD1L3, PKDREJ, PLK5, PLXNA2, POLR2B, PPM1E, PPP1R10, PREX2, PRKAR2B, PTMA, PTPN13, PTPRA, PTTG1IP, PURB, QRICH2, RAB36, RALGAPA2, RANBP9, RASL10B, RELN, RGS6, RHBDF2, RHOBTB2, RIMS3, RNF133, RNF217, RRAGD, RTN1, SCAF1, SCN9A, SENP1, SHANK3, SMCHD1, SNTA1, SP100, SPATA31C2, SRD5A3, SSH2, SULT1C2, SUPT6H, TAF9B, TBC1D16, TCF25, TMEM108, TMEM87B, TNIK, TNR, TRMT9B, TRPV3, TSEN2, TTN, TUBGCP2, TUBGCP6, TUT4, TXK, TYR, UBE2R2, UNC13C, UPK3B, USP34, VSIG1, WDR91, XRN2, YKT6, ZCCHC14, ZNF157, ZNF213, ZNF253, ZNF43, ZNF491, ZNF569, ZNF727, ZSWIM6, ZZEF1

Column: mmc4.xlsx-Supplementary_Table_S2-Unnamed_5
Caption: but not those in CDC27 and PTMA. All recurrently mutated genes are listed in **Supplementary Table S3**  Supplementary Table S3.Top Mutated Genes Revealed from Exome Sequencing of Eight Bilateral TGCTs. Abbreviations: TC1/TC2, First/Second Tumor of a Bilateral TGCT Pair; RRC, Reference Read Count; ARC, Alternative Read Count; SNV, Single Nucleotide Variant; UTR, Untranslated Region; ncRNA, Non-Coding RNA
Genes (8): ATAD1, CDC27, CPA4, NEB, PABPC1, PDGFRA, PTMA, SUPT6H

Column: mmc3.xlsx-Supplementary_Table_S1B-Unnamed_5
Caption: and normal samples, respectively was applied to dichotomize the discovered mutations (Supplementary Table S2A., **Supplementary Table S2B.**)  Supplementary Table S2B.Somatic Mutations Revealed from Exome Sequencing of Three Bilateral Testicular Non-Seminomas. The Horizontal Black Line Dichotomizes Mutations according to the Default Coverage Sufficiency Threshold in the MuTect Algorithm (≥ 14 and ≥ 8 Reads in Tumor and Normal Samples, Respectively). Abbreviations: TC1/TC2, First/Second Tumor of a Bilateral TGCT Pair; RRC, Reference Read Count; ARC, Alternative Read Count; SNV, Single Nucleotide Variant; UTR, Untranslated Region; ncRNA, Non-Coding RNA
Genes (106): ADAMTS13, ALDH1L2, ATP6V1B2, BSDC1, BUD13, CABS1, CACNA1B, CACNA2D1, CAMK1G, CAV1, CDC27, CETP, COPRS, CXCR1, DCHS1, DERL1, DKKL1, DLX6, DNAJC28, DPP3, ELP3, ERGIC1, FAM120A, FAM135B, FILIP1, FNIP1, GOLGB1, GPAA1, GPR61, GRSF1, GTF2IRD2, HNRNPD, IFT81, ISOC2, KALRN, KIDINS220, KIF7, KIR3DL1, KL, LARP1, LMBR1L, LRRC32, MACF1, MDN1, MED1, MICU3, MKS1, MYH7, MYT1, NBAS, NOL8, NOS3, NSUN7, OSBPL5, PARP1, PCDH10, PDCD11, PHF19, PHF20L1, PHF6, PI16, PRAMEF10, PRDM12, PRH1, PRH2, PRR11, PTMA, RABL3, RAP2B, RASSF6, RETREG1, REV1, RPAP3, SAXO5, SCAND3, SCRN3, SEC23B, SEC24D, SERBP1, SH3RF3, SHANK1, SLC16A1, SMAD2, SMARCC2, SPRYD7, SRSF8, ST6GALNAC3, STUM, SUMO1, SUPT6H, TANGO6, TBC1D5, TENM2, TERB2, TFPI, TMEM237, TSPYL5, TSPYL6, UBE2N, UBR5, UNG, VWDE, XAF1, XIRP2, ZNF107, ZNF791
